Paper: PMC4024746
Gene lists read by software from the paper's tables and supplementary files (Rummagene). Names were converted to human gene symbols, whatever the organism studied; row order is not kept.

Column: ncomms4832-s1.pdf-1-Target
Caption: Supplementary InformationSupplementary Figures 1-11, Supplementary Tables 1-3 and Supplementary References
Genes (8): COPG1, COPZ1, COPA, COPB1, TMEM129, SYVN1, UBE2J1, UBE2J2

Column: ncomms4832-s1.pdf-2-Gene_targeted
Caption: Supplementary InformationSupplementary Figures 1-11, Supplementary Tables 1-3 and Supplementary References
Genes (5): SYVN1, TMEM129, UBE2K, UBE2J1, UBE2J2
